Paper: PMC6051217
Gene lists read by software from the paper's tables and supplementary files (Rummagene). Names were converted to human gene symbols, whatever the organism studied; row order is not kept.

Column: CAM4-7-3445-s001.docx-1-Gene
Caption: relevant Institutional Review Boards. The demographic characteristics of study population are summarized in Table **S1**  Click here for additional data file
Genes (93): ACAN, ACBD4, ADAMTS17, ADAMTS3, ADAMTSL3, ADGRG6, ATP5MC2, BMP2, BMP6, C17orf67, CABLES1, CATSPER3, CCND1, CDK10, CEP120, CIAO3, COLGALT2, CRIM1, CYP19A1, DDX6, DIS3L2, DNAJC27, DNM3, DNMT3A, DYM, EFEMP1, EIF2AK3, EXTL3, FADS1, FNDC3B, GHR, GHSR, GNA12, GPC5, GSDMC, HHIP, HMGA2, IGF1, IGF1R, ILF3, KCNQ1, KDM6B, L3MBTL3, LCORL, LIN28B, LTBP1, LTBP2, MAML2, MAP3K3, MC4R, MEF2C, MFAP2, MYC, NHEJ1, NUDT3, PAN2, PAPPA2, PLAG1, PLCD4, POLR1F, PTCH1, PTPN14, PTPN9, QSOX2, RASGEF1B, RBL1, REST, RYBP, SERPINH1, SFRP4, SHOX2, SIX6, SLC17A2, SLC38A9, SLIT3, SMIM23, SOCS2, SPAG17, STAT2, SUPT3H, SV2A, SYN3, TBX4, TET2, TGFB2, TRIP11, UBD, UQCC1, VGLL4, ZBTB38, ZFAT, ZMIZ1, ZNF638
